Paper: PMC11153177
Gene lists read by software from the paper's tables and supplementary files (Rummagene). Names were converted to human gene symbols, whatever the organism studied; row order is not kept.

Column: main.nxml-Table_4-Criteria
Genes (7): F5, F8, F9, F2, F3, F7, ATP5PF
